Paper: PMC4691640
Gene lists read by software from the paper's tables and supplementary files (Rummagene). Names were converted to human gene symbols, whatever the organism studied; row order is not kept.

Column: SCI2016-1319578.nxml--Upstream_regulators
Caption: CD24 revealed that CD24 may play a role in TGF beta signaling in hBMSCs (**Table 1**)  IPA upstream regulator analysis. Molecules resulting in similar changes in the pattern of gene expression as the overexpression of CD24 or the knockdown of CD24 are designated with high activational z-score values. Listed are those molecules with a z-score higher than 2 while exhibiting opposing algebraic signs in the CD24 Up and CD24 Down GroupsCD24 UpSMAD7NF-κB1IFNAR1Y 27632CR1LNPR1SRF
Genes (5): CR1L, IFNAR1, NPR1, SMAD7, SRF

Column: 1319578.f1.docx-2-CD24_Up_Group
Caption: Supplemental Table 1. Gender and age of the donors whose hBMSCs were used for microarray analysis.Supplemental Table 2. Number of genes regulated by group stimulus in hBMSCs relative to respective control hBMSCs.Supplemental Table 3. List of top 10 up- and downregulated genes from CD24 Up Group, CD24 Down Group, and TGFβ3 GroupSupplemental Table 4. Genes with opposed expression in the CD24 Down sample and in the CD24 Up sample relative to the respective controls (fold induction ≥ 1.5). CD24 is not found in this list because the sequence of CD24 detected by the microarray probe lies in the non-coding region of CD24. CD24 was cloned from the CD24 cDNA, therefore the non-coding region was not cloned. The up- and downregulation of CD24 was instead verified by qRT-PCR using a probe with a target sequence in the coding region of CD24 (see Supplemental Figure 3).Supplemental Table 5. Complete –log(p-value) values of the top 5 canonical pathways of CD24 Down, CD24 Up and TGFβ3 for all three groups as determined by Ingenuity Pathway Analysis. Supplemental Table 6. Microarray data of myofibroblast-marker genes significantly regulated in all three microarray groups (CD24 Up, CD24 Down, and TGFβ3).Supplemental Figure 1. Immunocytochemical staining of CD24 with two different antibodies. Staining of hBMSCs with either a monoclonal anti-CD24 antibody (clone ML-5) or a polyclonal anti-CD24 antibody (both 2 µg/ml) after fixation and permeabilization of hBMSCs led to similar staining patterns with a diffuse cytosolic and a strong nuclear reactivity for CD24 (red). Nuclear staining with DAPI is shown in blue.Supplemental Figure 2. Comparison of CD24 expression between hBMSCs cultivated with hBMSC (FBS and FGF2) and hBMSC-AB (AB-Serum) medium. A. Intracellular immunocytochemical analysis of CD24 expression revealed a similar staining pattern for CD24 in hBMSCs after culture in hBMSC or hBMSC-AB medium. Monoclonal anti-CD24 antibody is shown in green, and DAPI staining is shown in blue. Scale: 20 µm. B. Flow cytometric analysis of intracellular CD24 expression revealed that CD24 expression is not caused by either FBS or FGF2.Supplemental Figure 3. qRT-PCR analysis of CD24 mRNA expression after knockdown of CD24, after overexpression of CD24,) or after stimulation with 10 ng/ml TGFβ3. mRNA expression changes relative to the respective controls were as follows: CD24 knockdown led to a 0.30 fold induction (± 0.06 , n = 2 biological replicates, measured with 2 technical replicates each), CD24 overexpression led to a 31065.11 fold induction (n = 1 biological replicate, measured with 2 technical replicates), and TGFb3 led to a 16.29 fold induction (± 4.01 , n = 2 biological replicates, measured with 2 technical replicates each).Supplemental Figure 4. qRT-PCR validation of microarray expression data of CD24 Up and CD24 Down Group relative to respective controls.Supplemental Figure 5. This is the high resolution image of Figure 2D
Genes (30): ADGRL3, AGT, AMIGO2, ANKUB1, BATF2, CMPK2, COL10A1, COL4A4, COL5A3, CSNK1G1, CXCL10, CXCL11, FCRLA, FOXS1, IFIT1B, IFIT2, LDLRAD4, MUC7, NOX4, NPTX1, PCDH19, PI15, PLXDC1, RDH16, RSAD2, SGCG, SLC16A6, SLC22A2, ST6GAL2, TSPAN2

Column: 1319578.f1.docx-2-CD24_Up_Group_1
Genes (20): ADGRL3, AGT, ANKUB1, BATF2, CMPK2, COL5A3, CSNK1G1, CXCL10, CXCL11, FCRLA, FOXS1, IFIT1B, IFIT2, MUC7, PI15, PLXDC1, RDH16, RSAD2, SGCG, SLC16A6

Column: 1319578.f1.docx-2-CD24_Up_Group_7; 1319578.f1.docx-2-CD24_Up_Group_8; 1319578.f1.docx-2-CD24_Up_Group_9
Genes (29): ABCC9, ACTG2, APCS, ARHGAP6, ASPA, CHRDL2, COLEC12, DCLK1, EGFL6, EMCN, FOXQ1, FOXS1, HP, HSD17B6, IL12A, KIT, MCTP2, MMP12, MMP3, MXRA5, PYHIN1, RASSF2, RIMS3, RSPO2, S1PR1, SHISAL2B, SRRM3, STEAP4, VEGFD

Column: 1319578.f1.docx-3-Official_Gene_Symbol
Genes (49): A2M, ACTA2, ACTG2, AEBP1, ALPL, APOE, CHRDL2, CNN1, COL14A1, COL18A1, COL1A1, EPGN, FBLN2, FMO2, FOXS1, GDNF, GGT5, GPM6B, HAPLN1, HAS3, HERC5, HEY2, HMOX1, IDO1, IGFBP2, IGFBP5, IRAG1, JAK3, KIF20A, LAMP5, MFAP5, MLC1, MMP1, MSR1, NAMPT, P2RY6, PPIL6, PTPN22, SERPINA3, SLC16A6, SOD2, SORCS2, SUSD2, THY1, TREM2, TRIM14, UHRF1, WFDC1, ZNF469
